Source: Rummagene, which extracts columns of genes from supplementary tables. Genes are given as human symbols even where the study used another organism, and not in the table's order.

Genes (114): ABCF2, ACTB, ACTN1, ALPI, ANXA2, ARHGEF1, ARHGEF11, ARHGEF12, ARPC1A, ARRB1, CAPN3, CASP4, CASP8, CASP9, CD63, CENPH, CLK1, CREBBP, CTDSPL2, CTNNA1, DHFR, DLG1, DLG3, DNAJC14, DRG2, EP300, ERI3, FADD, FEM1B, FNBP1L, FRMD3, FRS2, GAPDH, GOLGA2, HMGN2, HPCAL1, HPCAL4, HSP90AA1, HSP90AB1, HSPA1A, IFT20, ILK, IQGAP1, KLHL17, LIN7C, LMO4, LRRC18, MAD2L2, MAGI2, MAGI3, MAPK8, MAPK9, METTL2A, MRFAP1L1, MYO1C, NCALD, NCK2, NFKBIA, NHERF4, NMI, PAK1, PAK2, PAK3, PCID2, PDE6D, PDZD11, PDZK1, PENK, PFN1, PIH1D1, POLR2E, PSMC1, PTP4A1, PTPN6, RACK1, RBCK1, RHPN1, RIC8A, RIPK1, RPS27A, RPS3, SEC24A, SEC24B, SEC24C, SEC24D, SERPINA1, SIPA1L1, SLC3A2, SNX27, SNX33, SNX9, STK16, TAB2, TAB3, TCOF1, TLN1, TOMM20, TRADD, TRAF2, TRNT1, TUBA1A, TUBB, UBE2D1, UBE2D2, UBE2D3, UBE2D4, UBE2E2, UBE2E3, UFC1, VASP, VCL, XTBD1, ZNF626, ZNHIT1
Column: srep07531-s1.xls-Tab_S3-Legend
Caption: Supplementary InformationSupplementary Tables S1-S3

Genes (44): ARRB1, BAIAP2, BAIAP2L1, CAPN3, CASP9, CENPH, CLK1, CTDSPL2, DHFR, DNAJC14, DRG2, ERI3, FEM1B, FRMD3, HMGN2, HPCAL1, HPCAL4, IFT20, LMO4, LRRC18, MAD2L2, METTL2A, MRFAP1L1, NCALD, NHERF2, NMI, PCID2, PDE6D, PENK, PIH1D1, POLR2E, PSMC1, PTP4A1, RBCK1, RHPN1, RIC8A, SNX33, SNX9, STK16, TRNT1, UFC1, XTBD1, ZNF626, ZNHIT1
Column: srep07531.nxml--Unnamed_2
Caption: independently reproduced. In total, our approach yielded 48 individual EHEC-host PPIs of high confidence (**Table 1**)  All high confidence interactions found in this study. Previously published interactions are in bold with their source citations given under “Ref”NameRBCK1STK16MAD2L2SNX33SNX9“Hs.658052”NMICENPHIFT20MRFAP1L1RIC8AFEM1BCAPN3CDKN2AIPNLCLK1DNAJC14PCID2PIH1D1PSMC1ZNHIT1RHPN1SLC9A3R2DSCR4FRMD3PENKPTP4A1DRG2LRRC18POLR2EC8orf71CTDSPL2METTL2ACASP9DHFRERI3HMGN2LMO4TRNT1UFC1ZNF626ARRB1BAIAP2BAIAP2L1HPCAL1HPCAL4NCALDPDE6D

Paper: PMC4269881
